Gene lists read by software from the paper's tables and supplementary files (Rummagene). Names were converted to human gene symbols, whatever the organism studied; row order is not kept.

Genes (9): BRCA1, BRCA2, BRINP3, EGFR, FBXL7, KCTD8, PIK3CA, TP53, ZNF521
Column: CAM4-14-e70861.nxml-TABLE_2-Sample_No; CAM4-14-e70861.nxml-TABLE_2-PFS_months

Paper: PMC11971570
